Paper: PMC5238800
Source: Rummagene, which extracts columns of genes from supplementary tables. Genes are given as human symbols even where the study used another organism, and not in the table's order.

Column: ijo-50-02-0405.nxml--Gene_symbol
Caption: the adjacent tissues, 10 of which were upregulated and 2 were downregulated in HCC (**Table II**)  List of common differential genes between cells DEGs and tissues DEGsCELSR3UBE3CANLNKIF20ASMC4TBCENEK2PIF1ATAD2CDK1/CDC2FMODMT1E
Genes (11): ANLN, ATAD2, CELSR3, FMOD, KIF20A, MT1E, NEK2, PIF1, SMC4, TBCE, UBE3C
